Gene lists read by software from the paper's tables and supplementary files (Rummagene). Names were converted to human gene symbols, whatever the organism studied; row order is not kept.

Genes (80): PLB1, ACTRT2, ST7, TBC1D5, OR5B3, DISC1, TRIM49B, OR10Q1, FBXL2, MRM3, LIN28B, GOLGA6L10, ENY2, HEATR4, MRTFA, ATP6V1E2, TLE4, SLITRK1, PIK3C2B, SHCBP1L, OR10Z1, FAM180B, RAB11FIP2, NANOS1, MBL2, PRDM13, GALNT17, IMMP2L, TNFRSF4, TMEM247, PRKCE, TNFRSF18, AZIN1, SYT1, EP300, MACROD2, R3HCC1L, ESRRG, ZFAND2A, EBAG9, ZFP91, LRRC4, SOCS5, RIPOR2, PKHD1L1, TPSAB1, ITGA1, SKOR2, CRIPT, RCAN3, SLC8A1, KCNMA1, CRTAC1, BACE2, PIGF, MANEA, SCIN, GPER1, MAPRE2, EPAS1, RPS17, IRX4, PTCHD4, TTC7A, CALD1, ACVR1B, TMEM132C, RHOQ, GRM7, PRDM16, CDCA7, CPEB1, RPRM, FMN2, RRAS2, CNTF, GOLGA6L9, ANO3, ERICH3, VPS53
Column: 13059_2021_2382_MOESM7_ESM.xlsx-Table_S12-Table_S12_List_of_candidate_adaptive_genes_and_their_traits_related_to_hypoxia
Caption: genes, 3D affected genes, and LD-linked eQTL genes (eGenes) (Fig. 4A, C; Additional file **7**)  Additional file 7: Table S12

Genes (15): GABRD, MMEL1, ACTRT2, TNFRSF14, TTLL10, PANK4, PRXL2B, LRRC47, CEP104, MEGF6, C1orf174, RER1, CFAP74, MIB2, PRDM16
Column: 13059_2021_2382_MOESM12_ESM.xlsx-Table_S19-Unnamed_4
Caption: eQTLs for this deletion using QTLbase [44]. Among all the significant eQTLs (Additional file **12**)  Additional file 12: Table S19

Genes (44): MRTFA, MACROD2, IMMP2L, PIK3C2B, RAB4A, FMN2, LIN28B, TBC1D5, SLITRK1, NBAS, MBL2, FBXL2, SYT1, ACVR1B, OR5B17, CRTAC1, CALD1, MAPRE2, DMAC1, CCT5, ST7, PTPRC, RAB11FIP2, MANEA, BACE2, LRRC4, TMEM247, PKHD1L1, ANO3, PLB1, ENOPH1, RRAS2, TLE4, SLC8A1, CPEB1, TPSAB1, ESRRG, IDNK, PTCHD4, DISC1, GALNT17, TMEM132C, RCAN3, FKBP1C
Column: 13059_2021_2382_MOESM4_ESM.xlsx-Table_S8-Unnamed_8
Caption: identified, including 63 deletions and 6 insertions (Fig. 3D; Table 1 and Additional file **4**)  Additional file 4: Table S8

Genes (8): SKOR2, TLE4, ITGA1, BACE2, OR10Z1, LRRC4, TMEM247, ACVR1B
Column: 13059_2021_Article_2382.nxml--Unnamed_8
Caption: the NGS data (“Methods” section). A total of 69 Tibetan-Han stratified SVs (FST > 0.**1**)  Summary of top 10 population-stratified structural variationsTMEM247 and other 8 genesOR10Z1MRTFA, EP300TLE4ZFAND2A, GPER1SKOR2LRRC4ACVR1BBACE2ITGA1

Genes (5): LRRC47, ACTB, CEP104, ACTRT2, PRDM16
Column: 13059_2021_2382_MOESM1_ESM.doc-9-Genes
Caption: Long-read sequencing data were generated from **1**  Additional file 1: Supplementary Methods; Figures S1-S14; Tables S1, S3, S5-S7, S9, S15-S16, S21-S24

Genes (17): PIGF, ZFAND2A, ACVR1B, TTC7A, ZFP91, RPS17, NANOS1, R3HCC1L, MAPRE2, EFL1, PKHD1L1, RRAS2, EBAG9, GOLGA6L10, CDCA7, GOLGA6L9, CPEB1
Column: 13059_2021_2382_MOESM5_ESM.xlsx-Table_S10-Unnamed_5
Caption: SNVs in distal regions [38]. We obtained 119 high causal LD-linked eQTLs (Additional file **5**)  Additional file 5: Table S10

Genes (19): ENY2, ACVR1B, FAM180B, ZFAND2A, EP300, MAPRE2, CDCA7, PIGF, UBP1, ZFP91, OR10Q1, CPEB1, EBAG9, RPS17, PKHD1L1, R3HCC1L, CNTF, MRTFA, GPER1
Column: 13059_2021_2382_MOESM6_ESM.xlsx-Table_S11-Unnamed_4
Caption: SVs could alter the transcription of genes by affecting regulatory elements in non-coding regions [3**6**]  Additional file 6: Table S11

Paper: PMC8146648
